Paper: PMC13771075
Source: Rummagene, which extracts columns of genes from supplementary tables. Genes are given as human symbols even where the study used another organism, and not in the table's order.

Column: 41514_2026_454_MOESM1_ESM.pdf-2-Name
Genes (11): GTF2A1L PJVK CALML6 GSTM5 PAQR6 SMIM10L2B ACSM5 SPINT1 COL25A1 GTSF1 CHI3L1
